Paper: PMC4243167
Gene lists read by software from the paper's tables and supplementary files (Rummagene). Names were converted to human gene symbols, whatever the organism studied; row order is not kept.

Column: v1.xml-Table_2-D1
Genes (10): C12orf57, C2, C3, C4A, C5, C6, C7, C9, PLAC8, SUPT20H
